Paper: PMC12062269
Gene lists read by software from the paper's tables and supplementary files (Rummagene). Names were converted to human gene symbols, whatever the organism studied; row order is not kept.

Column: 41467_2025_59708_MOESM3_ESM.xlsx-pegRNA_and_ngRNA_sequences-Figure_1b
Genes (17): ACTB, ALDOB, CCR5, CDKL5, CTLA4, CXCR4, DNMT1, EGFR, EMX1, EPHA3, EPHA8, FANCF, HBB, KCNA1, PCSK9, PPP1R12C, RUNX1
